Gene lists read by software from the paper's tables and supplementary files (Rummagene). Names were converted to human gene symbols, whatever the organism studied; row order is not kept.

Genes (41): ATOX1, EGLN2, FES, FTL, G6PD, GLRX, GLRX2, GPX3, GPX4, GSR, HHEX, HMOX2, JUNB, LAMTOR5, LSP1, MBP, MGST1, MPO, MSRA, NDUFA6, NDUFB4, NDUFS2, NQO1, OXSR1, PDLIM1, PFKP, PRDX1, PRDX2, PRDX4, PRDX6, PRNP, PTPA, SBNO2, SELENOS, SOD1, SOD2, SRXN1, STK25, TXN, TXNRD1, TXNRD2
Column: 6485871.f3.txt--AB
Caption: Table S1: the list of 49 ROS-related genes  Click here for additional data file

Genes (11): CDKN2D, G6PD, GLRX2, GSR, MSRA, OXSR1, PFKP, PRDX1, PRDX6, SRXN1, STK25
Column: 6485871.f4.txt--Gene
Caption: Table S2: the list of 38 immune checkpoint genes  Click here for additional data file

Genes (37): B2M, CD274, CD28, CD40, CD40LG, CD80, CD86, CD8A, CTLA4, FGL1, HAVCR2, ICOS, ICOSLG, IFNG, IL12A, IL12B, IL23A, JAK1, JAK2, LAG3, LAMA3, LDHA, LDHB, LDHC, LGALS9, PDCD1, PDCD1LG2, PTPRC, PVR, SIGLEC15, TNFRSF18, TNFRSF4, TNFRSF9, TNFSF18, TNFSF4, TNFSF9, VTCN1
Column: 6485871.f5.txt--Unnamed_0
Caption: Table S3: the value of the coefficient of 11 ROS-related genes  Click here for additional data file

Paper: PMC8593590
